Paper: PMC8654959
Gene lists read by software from the paper's tables and supplementary files (Rummagene). Names were converted to human gene symbols, whatever the organism studied; row order is not kept.

Column: 41598_2021_Article_2703.nxml--Combination_number; 41598_2021_Article_2703.nxml--Combination
Caption: matching the longest sequence’s length42. These results are reported in Tables 6, 7, and **8**  Results achieved using independent test for ACP-500/164 dataset (Complete sequences utilized instead of 15 N-terminus amino acids)C1C2C3C4C5C6C7
Genes (6): C5, C6, C4A, C2, C3, C7
